Paper: PMC8298566
Gene lists read by software from the paper's tables and supplementary files (Rummagene). Names were converted to human gene symbols, whatever the organism studied; row order is not kept.

Column: 41431_2020_784_MOESM3_ESM.xlsx-Sheet1-Gene
Caption: the original studies if present or investigated in the beforementioned databases (see Supplementary Table **2**)  Supplementary Table 2 - Rare variants
Genes (87): ABCC8 ABCC9 ACTN2 AGT AGXT2 AKAP9 ANK2 ARHGAP24 CACNA1C CACNA1D CAND2 CAV3 CDKN2C CNOT1 CRIM1 DMD DSG2 DSP FHOD3 FKTN GATA4 GATA5 GATA6 GJA1 GJA5 GOSR2 GPD1L GREM2 HCN4 JPH2 KCNA5 KCNE1 KCNE2 KCNE3 KCNE4 KCNE5 KCNH2 KCNJ14 KCNJ2 KCNJ5 KCNJ8 KCNK3 KCNN3 KCNQ1 LMNA LRIG1 MMP9 MYH6 MYL4 MYOZ1 MYZAP NEURL1 NKX2-5 NKX2-6 NOS3 NPPA NUP155 PDLIM3 PITX2 PRKAG2 PRKCD PRRX1 RNF207 RPL3L RYR2 SCN10A SCN1B SCN2B SCN3B SCN4B SCN5A SETBP1 SHOX2 SLC8A1 SLC8A2 SLN SNTA1 STRN SYNE2 SYNPO2L TBX5 TKT TMEM43 TNNI3 TNNI3K WNT8A ZFHX3

Column: 41431_2020_784_MOESM2_ESM.xlsx-Sheet1-Unnamed_2
Caption: subject to intense research and investigators have identified many genetic loci associated with AF [**1**]  Supplementary Table 1 - Common variants
Genes (110): ABHD17C AGBL4 AKAP6 ALPK1 AOPEP ARHGAP10 ATXN1 BEST3 BICRA CAMK2D CAND2 CASQ2 CASZ1 CAV1 CCDC92 CDK6 CDKN1A CEP68 CRAMP1 CREB5 CUL4A CYTH1 DGKB DPF3 EPAS1 EPHA3 ERBB4 EXT1 FBRSL1 FBXO32 FILIP1 FRMD4B GCOM1 GJA5 GMCL1 GNB4 GTF2I GYPC HBP1 HERC1 HIP1R HLA-B IGF1R IL6R KCND3 KCNH2 KCNJ5 KCNN2 KCNN3 KDM1B KIF3C LHX3 LIN54 LRCH1 LRIG1 LRMDA MEX3C MYH6 MYO18B MYOCD MYZAP NACA NAV2 NEURL1 NR3C1 NUCKS1 OPN1SW PGP PHLDB2 PITX2 PKP2 PLEC PPFIA4 PPP2R3A PSMB7 PTK2 PXN RBM20 REEP3 RPL3L SCMH1 SCN10A SCN5A SH3PXD2A SIRT1 SLC35F1 SLC9B1 SLIT3 SMAD7 SOX5 SPATS2L SSPN SUN1 SYNE2 SYNPO2L THRB TNFSF12 TTN TUBA8 USP34 UST WDR1 WNT3 WNT8A XPO7 XXYLT1 ZBTB38 ZFHX3 ZNF462 ZPBP2
